Paper: PMC13604448
Gene lists read by software from the paper's tables and supplementary files (Rummagene). Names were converted to human gene symbols, whatever the organism studied; row order is not kept.

Column: v1.xml-Table_4-HDAC
Genes (8): HDAC7, HDAC1, HDAC8, HDAC5, HDAC4, HDAC2, HDAC3, HDAC9
